Source: Rummagene, which extracts columns of genes from supplementary tables. Genes are given as human symbols even where the study used another organism, and not in the table's order.

Genes (84): ACVR1, ACVR1B, ACVR1C, ACVR2A, ACVR2B, AMH, AMHR2, BAMBI, BMP2, BMP4, BMP5, BMP6, BMP7, BMP8A, BMP8B, BMPR1A, BMPR1B, BMPR2, CDKN2B, CHRD, CREBBP, CUL1, DCN, E2F4, E2F5, EP300, FST, GDF5, GDF6, GDF7, ID1, ID2, ID3, ID4, IFNG, INHBA, INHBB, INHBC, INHBE, LEFTY1, LEFTY2, LTBP1, MAPK1, MAPK3, MICOS10-NBL1, MYC, NBL1, NODAL, NOG, PITX2, PPP2CA, PPP2CB, PPP2R1A, PPP2R1B, RBL1, RBX1, RHOA, ROCK1, RPS6KB1, RPS6KB2, SKP1, SMAD1, SMAD2, SMAD3, SMAD4, SMAD5, SMAD6, SMAD7, SMAD9, SMURF1, SMURF2, SP1, TFDP1, TGFB1, TGFB2, TGFB3, TGFBR1, TGFBR2, TGIF1, TGIF2, THBS1, TNF, ZFYVE16, ZFYVE9
Column: 12967_2018_1566_MOESM1_ESM.docx-0-Additional_file_1_Table_S1_Genes_in_KEGG_TGFβ-Signaling_Pathway
Caption: to identify genes within this pathway. Using this pathway map, we identified 84 genes, 8**1**  Additional file 1. Table S1: Genes in KEGG TGFBeta-Signaling Pathway. Table S2. Differentially expressed mRNA in MSS tumors. Table S3. Differentially expressed mRNA in MSI tumors

Paper: PMC6038278
